Gene lists read by software from the paper's tables and supplementary files (Rummagene). Names were converted to human gene symbols, whatever the organism studied; row order is not kept.

Genes (350): HPCAL4, TESPA1, RAP1GAP2, PDE1A, SLC17A7, SRRM4, MYRIP, GALNT17, ZNF540, GJB6, UBE2QL1, WIF1, DMTN, LRFN5, RASAL1, CALY, GRM1, CCDC92, RGS7BP, PPP3R1, DOK6, OGDHL, ACOT7, DYNLT1, DNAJA4, GNAO1, WDR47, MYT1L, TMEM268, SLC9A6, NEUROD6, PPFIA2, AMN1, CHRM1, BEX5, MAP2K1, BEGAIN, PHYHIP, RAP1GAP, RXFP1, CELF4, DOC2A, NRXN3, IQSEC1, SYP, SNCB, SNPH, SYT4, SLC6A15, EPHB6, DLG4, SULT4A1, CYP46A1, KCNH3, FBXW7, ARHGDIG, RAB26, CEP170B, TAFA1, SLC17A6, SYN1, BSN, GABRD, FXYD7, GNG3, PAK6, DDN, KCNJ6, LRRC7, SNRPG, SLC6A17, SNCA, THEMIS, RTN4R, TTC9, UNC5D, BCL11A, SLC26A4, SYT5, MAP3K9, TCERG1L, PTBP1, RBFOX3, CDH9, KLC1, ATP5MJ, PGBD5, VSTM2L, ATP2B3, MAL2, LRRC73, ERC2, CDH18, INPP5F, TTC7B, SCN2B, TUNAR, CLSTN3, SLC32A1, FAXC, HLF, ZCCHC12, CAMKV, STX1B, FAIM2, TTC9B, GPR83, PTPRR, DLGAP2, C1orf115, GPR22, TAGLN3, EPHX4, RBFOX1, PRKCZ, CPEB3, SERTM1, NPTX1, SGIP1, TAFA2, SOSTDC1, ATPAF1, MAPRE3, NRIP3, FRMPD4, NEFH, HTR2C, PPP2R2C, SGTB, SLC60A1, MRAP2, HPCA, CHGA, YWHAH, RBM11, GABRB2, ATP8A2, KALRN, NPTN, C3orf80, GRIN1, NEFM, ITPKA, LINGO2, BAIAP2, RTN4RL1, DIRAS2, ARPP21, SCN1B, FAM81A, CCKBR, TMEM132D, STAT4, RAB15, UNC13C, ITPR1, MAST3, TLN2, GABRA5, CDH12, ACVR1C, GUCY1B1, GABARAPL1, HCN1, NECAB1, GLT1D1, ICAM5, PRKCB, KCNAB2, NPTXR, NKIRAS1, SLC7A14, GOT1, CORO6, RAB13, FBXL16, VIP, UNC5A, NCDN, KCNJ4, DGKZ, RGS4, RBP4, CA11, C11orf87, KIRREL3, HTR2A, HSPA12A, KRT222, EHD3, RAB3C, RALYL, MDH1, XK, CCK, CRYM, RUNDC3B, SYT1, SMIM43, RUNDC3A, HS3ST4, TPRG1L, PREPL, ARPP19, SV2B, CALB2, SH3BGRL2, RGS7, NEUROD2, PSD, SHANK3, RAPGEFL1, OLFM1, JAKMIP1, YJEFN3, RSPO2, ZNF385B, CBLN2, MVB12A, STXBP1, SPINT2, FABP3, TMEM130, C1QTNF4, SLC8A1, GPRASP1, MAGEE1, ELAPOR1, PCLO, PDE2A, CACNA2D3, GLS, DRD1, BTBD8, CAMK1G, NEFL, ANO3, LMO3, ARMCX5, LRP11, SLC8A2, SRD5A1, SH2D5, CREG2, SLITRK4, NPY1R, PGAP4, CNTN4, VSNL1, MICAL2, SMIM17, PRKACB, FNDC9, LPCAT4, SST, FAM241B, NRGN, ATL1, SYNPR, KIF5A, PRMT8, ASIC2, AACS, SERPINI1, GABRA1, MOAP1, ARHGAP44, STXBP5, CPLX1, PTPRN, SYNGR3, PCSK2, CHN1, SCN2A, OLFM3, WDR7, RASD2, TRHDE, ATP2B2, CDK5R2, SOWAHA, LZTS3, ENTREP2, GABRA2, RYR2, CRHBP, CYP4X1, SCN3B, GPR26, AK5, KCTD16, PPP1R13B, CNNM1, CABP1, PPM1H, NWD2, DNAJC6, SYT3, ELOVL4, JPH3, GRIN2A, STYK1, PNMA8B, KIAA0319, ERICH3, PI4KA, PWWP3B, NEGR1, DNM1, TBR1, FGF13, CACNG3, MICU3, STX1A, PNMA6A, DLG2, RAB3A, LRRC8B, MAP1A, SLC35F3, SHISAL1, SYNGR1, CPNE6, AMPH, CHD5, ANKRD34A, R3HDM1, SLC12A5, MAP7D2, C1orf216, RIMBP2, NGEF, TSPYL4, PPP3CB, SYN2, KLC2, PRRT3, TBC1D30, PCP4L1, FEZF2, RTN2, IPCEF1, PIP5K1B, PRSS3, KLHL2, HENMT1, GABRG2, CAMK2B, NUAK1, RIMS3
Column: 41598_2025_92867_MOESM3_ESM.xlsx-hubgene_MMGS_turquoise-Supplementary_File2_Hub_genes_from_WGCNA

Genes (82): CLMN, ENPP2, TP53INP2, PPP1R14A, PLCL1, BOK, SPOCK3, SLC31A2, KLK6, PRRG1, OPALIN, CNDP1, MOG, MBP, TULP4, TMEM235, CNP, ROGDI, FAAH, PLPP2, PLLP, RBP7, MAP7, RAB40B, TMEM151A, SEMA4D, CLCA4, CPEB1, MOBP, FAM107B, ZNF536, HAPLN2, PLEKHH1, GRM3, SEC14L5, CAPN3, LDB3, CNTN2, LARP6, NT5DC1, CDK18, SLC5A11, SLC45A3, SECISBP2L, SLCO3A1, EVI2A, PPP1R16B, MYRF, FA2H, LGI3, ASPA, QDPR, SHTN1, MAP6D1, JAKMIP3, TMEM125, TUBB4A, TF, CERCAM, ADAP1, PRR18, CARNS1, CLDND1, PAIP2B, TMEM63A, BCAS1, MAL, HHATL, LMTK1, ARHGAP23, LHPP, NINJ2, GJB1, C10orf90, APLP1, CD22, OTUD7A, ERMN, BIN1, GPR62, MAG, TPPP
Column: 41598_2025_92867_MOESM3_ESM.xlsx-hubgene_MMGS_red-Supplementary_File2_Hub_genes_from_WGCNA

Genes (125): PRDX4, KIF15, PBK, CNIH4, CHEK1, RRM2, NCAPG, H2AZ2, TMPO, HJURP, H2AZ1, ZWINT, TIMELESS, HMMR, E2F7, PCNA, RFC4, FBXO5, CKS2, KDELR2, CEP55, TXNDC17, ECT2, TTK, DNMT1, PDIA6, BUB1, RRM1, CKAP2L, CDCA7L, CENPE, STK17A, NCAPG2, KIF23, TACC3, MCM3, MCM6, CCNB2, FOXM1, WEE1, EZH2, CHD1, NUP37, PRC1, PFN1, XRN2, ZNF367, CALU, STIL, IGIP, CDK1, NDC80, CENPU, BUB1B, KIF18A, RPN2, DEPDC1B, RACGAP1, CDK2, CENPK, TPX2, RNASEH2A, PIMREG, NUSAP1, SNRPB, KIF2C, CENPH, TGFB1I1, KIF20A, PCLAF, CCNA2, CENPM, NEK2, AURKB, PDIA4, KIF11, GNAI3, NDC1, SGO2, GPX7, DLGAP5, NEMP1, HNRNPAB, GINS1, SEC61A1, MCM8, LRR1, CDCA5, CEP135, KNTC1, LMNB2, RFC2, LMNB1, POLE2, OSTC, MCM2, KIF4A, SMC4, KIF14, CDCA2, AURKA, CCNB1, SHCBP1, DBF4, ASPM, MRPL42, HMGB2, RAD51AP1, MAD2L1, TYMS, RBBP8, ATAD2, NCAPH, CDC20, DTL, NUF2, TOP2A, MELK, ERI1, UBE2C, HAUS1, CKS1B, ZYX, PTTG1, FANCI
Column: 41598_2025_92867_MOESM3_ESM.xlsx-hubgene_MMGS_black-Supplementary_File2_Hub_genes_from_WGCNA

Genes (26): DDX60, TRIM5, STAT1, PSMB8, BST2, RIGI, IRF7, NMI, PARP9, SAMD9, TRIM22, IFI35, DTX3L, TAP1, ISG15, GBP1, HERC5, NLRC5, PARP12, RTP4, SAMD9L, PLSCR1, LGALS3BP, OAS3, PARP14, PSMB9
Column: 41598_2025_92867_MOESM3_ESM.xlsx-hubgene_MMGS_greenyellow-Supplementary_File2_Hub_genes_from_WGCNA

Genes (72): C3AR1, CSTA, SYK, RNASE6, GPR65, TNFAIP8, C1QB, FERMT3, MS4A4A, CTSC, GRN, C1QC, RBM47, SLC15A3, IL13RA1, NPC2, SLC7A7, MS4A6A, CYBA, NCF2, GIMAP2, VAMP8, FCER1G, CYBB, ITGB2, GPX1, CXCL16, LCP2, CTSS, SQOR, HMOX1, LHFPL2, S100A11, TNFRSF1B, C1QA, CD300A, LAPTM5, IL18, SLA, OLFML3, RNF144B, TFEC, GMFG, TREM2, TBXAS1, ADAP2, MS4A7, PYCARD, FCGR2C, CD14, C3, MAN2B1, ALOX5AP, CTSB, HCLS1, TYROBP, CPVL, TYMP, TLR2, LY96, RHBDF2, LYN, C5AR1, TCIRG1, FCGRT, VSIG4, MFSD1, TLR1, LGALS9, ARPC1B, SCIN, C1orf162
Column: 41598_2025_92867_MOESM3_ESM.xlsx-hubgene_MMGS_green-Supplementary_File2_Hub_genes_from_WGCNA

Genes (59): SP100, ANXA1, MSN, TNFRSF12A, ZNF217, IGFBP2, TRIP6, RBMS1, CAPG, PTX3, SAT1, FLNA, CD58, FAM20C, LAMC1, RNF135, SERPINH1, CLIC1, NEK6, EFEMP2, VMP1, COL1A2, GPX8, PYGL, COL4A2, COL1A1, LAMB1, BACE2, COL4A1, WIPI1, PDPN, TAGLN2, LGALS1, MYOF, FSTL1, SERPING1, TUBB6, CD151, PLP2, LMNA, NAMPT, C1orf54, SLC2A10, MBD2, IKBIP, HEBP2, C1R, PLOD1, SPPL2A, ITGA5, ACOT9, ADAM12, SMIM3, SRPX2, CD63, HEXB, COL3A1, RRAS, TNFRSF1A
Column: 41598_2025_92867_MOESM3_ESM.xlsx-hubgene_MMGS_blue-Supplementary_File2_Hub_genes_from_WGCNA

Genes (75): RTN3, SATB1, CELF5, ARFGEF3, TSPOAP1, L1CAM, GNAL, RIMS2, KCNK3, DUSP26, PDZD4, ADGRB3, CASKIN1, WASF1, NSG2, UNC80, ACTL6B, LINGO1, ZNF25, TRUB1, AKAP6, SNAP91, CDK5R1, KCNQ2, RND1, SPTBN2, ELAVL1, SCAMP5, MAPK8IP2, DNAJC12, TMEM35A, DRP2, TMEM121B, HDAC1, NRSN1, MAST1, SLC22A17, RIPPLY2, AGTRAP, UNC79, INA, KIF3C, ZC3H12B, ELFN2, SLC1A6, ATCAY, PRKD2, XKR4, SPHKAP, YPEL4, NAP1L3, SLITRK5, ANKRD46, RAB9B, ADGRA1, CACNG2, ZRANB1, CRTAC1, PAK5, SLITRK1, GABBR1, FBLL1, FAM111A, SH3GL2, PTPRT, CNRIP1, PHACTR3, FAM217B, TSPAN7, CAMSAP3, TNC, CHGB, DDX25, PAK3, NALF1
Column: 41598_2025_92867_MOESM3_ESM.xlsx-hubgene_MMGS_brown-Supplementary_File2_Hub_genes_from_WGCNA

Genes (146): KCNMB4, SLC22A15, SOX10, ST18, EDIL3, LMTK1, JAKMIP3, EVI2A, LHPP, LPAR1, MAP7, CNTN2, MOBP, NXPE3, PLAAT3, LDB3, RBP7, MAN2A1, FAM107B, ARRDC2, TMEM63A, CERCAM, ASPA, ARHGAP23, FNBP1, ADAP1, TTYH2, PLCL1, SECISBP2L, TULP4, ZEB2, GALNT6, PLLP, GPIHBP1, PPP1R14A, OTUD7A, APLP1, TP53INP2, TMEM151A, PTGDS, GREM1, TF, GAL3ST1, NPC1, MOG, MBP, BIN1, ELOVL7, HCN2, PAQR6, NT5DC1, ST6GALNAC3, SLC31A2, RAB40B, PPP1R16B, CYB5R2, SHISA2, ERMN, CLMN, KLK6, ALAD, RNASE1, SLC45A3, PRR18, TRIM2, SEC14L5, PTPRK, FAAH, GPR62, PLP1, HAPLN2, CARNS1, MAG, PLEKHH1, FRMD4B, CHADL, GPR37, CNP, OPALIN, ENPP2, PAIP2B, ANLN, QDPR, CAPN3, BOK, ENPP6, ELAPOR2, TSPAN15, C10orf90, CNDP1, GLDN, TUBB4A, TMEM125, EFHD1, SLC5A11, ROGDI, SHTN1, PLPP2, DUSP7, KCNJ2, TTLL7, FGFR2, HSPA2, BCAS1, CDKN1C, HHATL, NACAD, SEMA4D, SLCO3A1, PDIA2, GRM3, LARP6, RAB11FIP4, CD22, PKP4, SYNDIG1, CPOX, RASGRP3, TMEM235, LGI3, FOLH1, NINJ2, PXK, SNX30, FA2H, ALDH8A1, KCNH8, UGT8, GJB1, TRIM59, ATP10B, TPPP, CLDND1, CDK18, AMPD3, SPOCK3, MYRF, IP6K3, ZNF536, ARHGEF37, MAL, PRRG1, MAP6D1, SLCO1A2, CPEB1, CLCA4
Column: 41598_2025_92867_MOESM5_ESM.xlsx-Sheet1-Supplementary_File4_Module_genes_exported_to_STRING_and_cytoscape

Genes (69): BEX4, SH3GL2, BRSK2, GRAMD1B, SPTBN2, ELAVL4, CHD3, UNC80, RND1, GPRIN1, SNAP91, HOXC6, PLPPR5, CAMSAP3, PAK3, L1CAM, RIMS2, SHISA9, XKR4, GABBR2, LRRTM1, AKT3, NAP1L3, PLCL2, KCNQ2, KIF3C, MLLT11, SCAMP5, IGSF21, TMEM35A, REEP1, SLITRK1, CDK5R1, GAD1, HOXC10, AVIL, UNC79, TRUB1, ARFGEF3, ACTL6B, RTN1, DRP2, SNAP25, WASF1, SEZ6L2, INA, CELF5, ZNF25, DACH2, PTPRN2, YPEL4, NRSN1, LHFPL6, FBLL1, DEAF1, TMEM63C, RTN3, PAK5, MAPK8IP2, TSPAN7, TSPOAP1, DISP2, CHGB, NSG2, MAST1, GNAL, FAM217B, CASKIN1, KCNK3
Column: 41598_2025_92867_MOESM5_ESM.xlsx-Sheet1-Unnamed_2

Genes (761): PAK6, BAIAP2, PPP3CB, SEC61A2, JAKMIP1, HCN1, DLGAP2, IPCEF1, TTC9B, BTBD8, YWHAH, ASPHD1, NAP1L1, RAP1GAP, CYP26B1, CSNK1A1, NAP1L5, RBFOX3, ENC1, VSNL1, RNF208, TESPA1, LRRC73, SLC17A7, NECAP1, SYNPR, UGP2, KLHL2, DCLK1, LSM8, RAP1GDS1, PREPL, NEFM, LDB2, STX1B, CPLX1, B4GALNT1, SMIM17, DPYSL3, CRYM, PNMA8B, PEG3, PLD3, RASL11B, KCTD3, OAT, INPP4A, NKIRAS1, ATL1, NRGN, CCDC3, ME1, BCL6, GSKIP, RERG, SYT3, STXBP6, CTNNA2, ARL6IP6, NPY, KCNIP4, FAM241B, MVB12A, BEGAIN, BEX5, PPP1R14B, SLC39A10, IDH1, LRRC8B, KIFC2, KIF5A, BHLHE22, OGDHL, PLK2, INPP5A, CLSTN3, MYO5A, PCP4, KLC2, SYNJ1, NGEF, TAC1, MOAP1, EPB41L3, GSTM5, LONRF2, MAGEE1, STPG1, ANXA3, PCSK2, EHD3, PRMT8, ATP2B1, LDOC1, TMEM132D, C1orf216, STAG1, PNMA6A, SNPH, C6orf136, TTC7B, ADCY1, SGIP1, PCP4L1, RAPGEF2, YBX1, IKBKB, LNX1, SYT5, ZNF540, CCKBR, PPP1R1B, NPTN, ATP8A2, RALYL, LDLRAD3, OLFM3, KCNH3, CACNA2D3, MORC4, SPDYE2, ICAM5, GAS7, RIMBP2, OR2L13, PTBP1, CHCHD10, TTC9, UNC5A, LRRC3B, RUNDC3A, SYP, MAP2K1, DNAJC27, PRKCZ, FRRS1L, SLK, FOXD1, SNCA, PLCH1, INPP5F, ANO3, R3HDM1, LAMP5, MAP1LC3A, AP1G2, NLK, RTN4RL2, RNF213, DOCK9, CORO6, CTXN3, ENO2, PCSK1, COX7A1, SRPX, ATP11C, RAB31, RBM28, ARPP19, SCN2A, YJEFN3, LY6H, SLC1A2, CPEB3, PRRX1, PDE4A, ZMAT4, SLC60A1, CRY1, OPCML, CAMK2N1, LMO3, BBS7, MACIR, SUCLA2, SPINT2, NMNAT2, HPCAL1, UBE2QL1, SLITRK4, MGME1, TBC1D9, TAGLN3, RNF128, LIMA1, KCTD4, TAFA1, CYFIP2, RTN4R, PPFIA4, GATAD1, CNTN4, JPH3, NUP205, CMTR2, HMG20B, SLC39A12, CAMK2G, UBTD2, TLCD4, XPR1, GABRA2, RAB15, PRSS3, SHISAL1, SST, TSPYL2, SIPA1L1, CREB3L2, LPCAT4, GRIN2A, PDE2A, GUCY1B1, HECW2, HSPA4L, NRIP3, ZNF3, DCAF6, PNMA8A, KCNJ6, EPHB6, THY1, HPCAL4, ZNF121, RFXANK, SYT1, SINHCAF, CCDC28A, MAPK10, B4GALT6, HERC1, PHLDA1, NBEA, CYP46A1, FGF9, CDH18, SHANK3, TAC3, ARID2, TLN2, NELL2, NDRG4, BAZ1A, DNAJC6, ZNF621, CAMKV, SOWAHA, FNDC5, CD200, MAL2, CEP126, C8orf88, MFSD6, HLF, RCAN2, CRISPLD1, TBC1D30, RELN, RGS7BP, VEZF1, GORAB, MYRIP, CAMK1, ADGRB2, POPDC3, PDE1A, GOT1, KIAA1549L, ARHGDIG, ZNF558, NRN1, GABRA1, DLG4, PCLO, C1orf115, CRHBP, RXFP1, WNT5A, PRICKLE2, LINGO2, GABRB1, ARHGAP44, SYNGR1, KCTD16, ROMO1, RSPO2, PRKAR2B, ATPAF1, KNDC1, NEUROD2, TMEM130, CYP4X1, CSRP2, MMD, TSPAN6, CHST1, DNM1, LZTS3, GABRB2, PTPRN, NAP1L2, CBLN2, RYR2, SLC7A14, MICAL2, KCNAB2, ACOT7, FAIM2, DISP1, KCNK12, GALNT18, STMP1, GHITM, DOK6, PHF19, EIF4EBP1, RAB26, SLC32A1, ADRA2A, ENKD1, L3HYPDH, SYN1, TCERG1L, CCK, TMEM14A, GLIS2, JAM2, NCDN, PIP5K1B, ANK2, TSPYL4, OBSL1, SYN2, S100A1, ETS2, HOMER1, CAMK2B, KBTBD11, DLG2, PRKD1, PDYN, SLC6A15, AIFM3, HENMT1, ARHGEF6, CAMK1D, TUNAR, EEIG2, PGBD5, NPY1R, YES1, PSD3, TUBA4A, NEGR1, ZBTB10, MZT1, FAM131A, SYT4, GABRG2, RGS7, SNRPG, PHYHIP, ELOVL4, ERICH3, IMPDH2, ATP6V0E1, TPRG1L, PXDN, CLDN10, RBM11, LSM7, UNC5D, VSTM2L, TAFA2, CARD8, RUNDC3B, C11orf87, CCNA1, PRRT2, EPB41L1, DRD1, SCN3B, CBX7, LRP11, CDH13, KCNJ4, GLS, FSTL5, MRAP2, RBP4, GPR26, FKBP14, CPNE3, MAST3, GLIPR2, ITPKA, SERPINI1, RPL36, CACNG3, STON1, RPS19, CABP1, DNAJA4, CNNM1, GABRA5, PPP2R2C, DKK3, FAXC, OXCT1, NCEH1, KIAA0319, SYNGR3, EFHD2, DIRAS2, FAM81A, NWD2, ELAVL2, TYRP1, N4BP2, PEX5L, PDE4DIP, NR4A2, HAPLN4, FNDC9, RASD2, ERC2, NPTX1, KCNC1, ZCCHC12, ADARB1, SPARC, CLIP3, TP53INP1, NBPF20, DACT3, MYT1L, LMTK3, CDH9, RCN1, RGS4, CTXN1, GPC5, ACVR1C, TSPYL5, GPRASP3, ZNF559, NEUROD6, TMEM45A, ATP2B2, RAPGEF4, FBXL15, STX1A, RAPGEFL1, VCAN, EEF1A2, PPP1R13B, TRIM47, NEDD4, GLT1D1, SLC26A4, TMEM268, EPHX4, GALNT17, GNG3, SLC6A17, C1QTNF4, ZFP36L2, ATP6V1B2, HYLS1, NAV3, HYCC2, SLC12A5, TBR1, PRRT3, FXYD7, CNTNAP1, CELSR2, GABRD, VAMP2, DOCK3, NEFL, IDS, SLC9A6, HTR2C, LSM5, KRT222, ARPP21, STXBP5, CCDC92, CEP170B, AKAP11, SLIT2, CHRM1, PALM2AKAP2, ARHGAP42, FABP3, DMTN, FBXL2, HS3ST4, NUAK1, DDN, BCL11A, SULT4A1, ATP2B3, OXR1, HOMER2, MAPRE3, PWWP3B, CDS1, CAP2, HIVEP2, RTN4RL1, UNC13C, EGR3, AK5, PPM1H, MAP3K9, OLFM1, SRD5A1, RBFOX1, PCDH8, CISD1, NBL1, MEF2C, PTTG1IP, CHD5, PI4KA, VIP, CBLN4, PALM, CPNE6, STEAP2, CAMK1G, CYS1, AMIGO1, SH2D5, KCTD1, CYP20A1, FAM174A, RAB13, TRHDE, HMGN1, TRAPPC6B, ANO5, WIF1, THEMIS, TCEAL7, ASPHD2, NPTXR, SLC8A1, CHRM3, EPS15, PNOC, STAMBPL1, TRNP1, BARD1, LBR, BDNF, KIRREL3, CYLD, ZNF385B, PSD, JCAD, EXOSC8, RTN2, EID2B, C1orf21, EEF1D, CALM1, GPR83, LGI4, AASS, BEX2, IL17RD, CNTNAP2, CALB2, USP3, BSN, FOCAD, TMEM267, RAP1GAP2, LGI1, IQSEC1, NES, CHN1, ATP1B1, PGM3, FBXO2, HTR2A, TMEM200A, EDNRA, ELAPOR1, CELF4, ZNF431, STYK1, LRFN5, RPH3A, PHACTR1, MAP1A, TYRO3, KDM3A, CDH12, ASIC2, RNF175, TENM2, TMEM59L, PCDH19, SSBP3, TPD52L1, CALY, GSDME, NECAB1, ATP5MJ, PDGFC, CAMTA1, AACS, STOX2, GJB6, ID3, GLRB, TUBB2A, ZDBF2, SRRM4, TP53, GABRG1, UHRF1, ZBTB20, FEZF2, VAMP1, PRKACB, DIRAS1, SV2A, TANC1, GABARAPL1, MAP2K4, TP53I3, PPP3R1, FKBP1B, RBM24, AMPH, HS3ST2, HSPA12A, NUP160, ZNF677, MDH1, SLC35F3, OPTN, FBXW7, HPCA, HSPH1, PLEKHA1, MAP7D2, CMAS, BRI3BP, B4GALT4, NEFH, PLCXD3, SV2B, MAPRE1, SCG5, CELF6, RAB3C, SGTB, DGKZ, SH3BGRL2, STS, DOC2A, AGTPBP1, BASP1, CALB1, GNAO1, PVALB, GPR22, WDR7, RASGEF1A, PTPRR, SH3GLB2, SCAI, DDHD2, MIGA1, DYNLT1, RPRML, WFDC1, MICU3, C3orf80, SOSTDC1, DHX40, FXYD1, GRM1, FRMPD4, KALRN, ABR, PGAP4, SLC8A2, ARMCX5, DDX39A, YPEL3, CHGA, RIMS3, CADPS2, ADCY5, IGSF8, STUM, NRXN3, BBLN, ENTREP2, DERA, SOWAHC, PAIP1, CDK5R2, STMN2, BACH1, PDP1, H4C11, CLCN4, CREG2, KLC1, ANKRD34A, ASCC3, C1orf226, XK, PRKCB, ATP6V1A, FBXL16, SERTM1, ZC3HAV1, RASAL1, FOSB, GPD1L, STAT4, FGF13, ZNF529, PPFIA2, MIDN, PTK2B, LRRC7, HSD11B1, AMN1, GRIN1, PLPPR4, STXBP1, TUSC3, SNAPC1, RAB3A, MTHFD2, CA11, ACTL6A, PXDC1, ANK3, SMIM43, SNCB, ITPR1, SLC17A6, IDH3A, GPRASP1, SCN2B, LTBP3, B3GALT2, WDR47, SCN1B
Column: 41598_2025_92867_MOESM5_ESM.xlsx-Sheet1-Unnamed_4

Genes (182): CKAP2L, ZNF300, CCNB1, TUBG1, CENPN, TRIP13, SMC2, FEN1, KLHDC1, DHRS13, FOXM1, RBBP4, APOBEC3B, RBBP8, MCM3, TOP2A, NSD2, HELLS, CDK1, ZNF850, ZWINT, CHEK1, HJURP, CCNB2, CENPH, KIF15, NCAPH, SELL, BRCA1, MCM6, KIF4A, ZNF776, TACC3, CHD1, CDCA2, MCM2, POGLUT2, TPX2, CENPU, FBXO5, F5, KIF18A, RAD51AP1, KIF11, DBF4, FREM2, CTNNAL1, CDC25A, RFC3, SHCBP1, MND1, H2AZ1, CKS1B, MCM8, ALYREF, PIMREG, HAUS1, SPC25, GINS1, DRAXIN, H2AX, NEBL, CEP135, SKP2, GGH, KIF23, ITGB3BP, CKS2, FANCI, PUS7, MAD2L1, NDC1, NDC80, CENPK, CCNA2, MAD2L2, MRPS17, NIPSNAP2, PCGF5, TYMS, KIF20A, RPA3, AURKA, NUSAP1, AURKB, RACGAP1, BZW2, RNASEH2A, LMNB1, NEMP1, JPT1, HNRNPAB, TRIM24, CDC20, CDKN2C, CDCA7L, POLE2, TIMELESS, CDC25B, ATAD2, RFC4, E2F8, E2F7, STIL, KNTC1, NCAPG2, DYNC2I2, LMNB2, HMGB2, PCNA, CTPS1, CDC6, KIF2C, BUB1, CENPM, CDK2, RRM2, ZNF432, TDG, CDCA7, MCM10, TTK, KIF18B, HMMR, IDH2, SGO2, SACK1D, CDC45, CDCA5, EZH2, ZNF367, EME1, DNMT1, CDC7, BUB1B, RAD54B, PCLAF, IL17D, RFC2, DEPDC1B, DTL, PRC1, MYBL1, ZWILCH, GAS2L3, NEK2, H2AZ2, RHNO1, SNRPB, KIF14, UBE2C, ASPM, MCM7, NCAPG, CEP55, NUDT1, CDKN3, PAFAH1B3, CENPW, NUF2, MKI67, ABLIM3, SMC4, PTTG1, MELK, IGIP, UBE2T, ECT2, UBE2S, TMPO, CENPE, SPAG5, PBK, SPIN4, DHFR, RRM1, LRR1, MASTL, TRAF4, DLGAP5, KPNA2, ODC1
Column: 41598_2025_92867_MOESM5_ESM.xlsx-Sheet1-Unnamed_6

Genes (19): MX1, DDX60, HERC5, IFIT3, OAS1, EPSTI1, DTX3L, IFI35, IFIT1, IFI6, ISG15, OAS3, RSAD2, NMI, STAT1, CMPK2, PARP14, PARP9, OAS2
Column: 41598_2025_92867_MOESM5_ESM.xlsx-Sheet1-Unnamed_8

Genes (152): MBD2, PYGL, RNF135, KLF6, CLIC1, COL4A2, RBMS1, SEC24D, LAMB1, CAPG, IQGAP1, IER2, MSN, VIM, MGP, OLIG1, CTHRC1, MCUB, DNAJB1, TPM2, FCGBP, IFITM2, VWF, CD151, DUSP1, HSPB1, S100A6, TUBB6, GADD45A, LMNA, SAT1, TNFRSF12A, NAMPT, GSTK1, SPOCD1, CD248, SRPX2, RAP2B, TAGLN, FOS, MYO1B, COL6A3, C1orf54, C1R, RER1, ADM, COXFA4L2, BGN, ACTA2, FAM114A1, ADAM12, COL4A1, SERPINH1, PLIN2, PDLIM1, MVP, PLAU, NOX4, TIMP1, SYNPO, ENPEP, PLP2, DDB2, LUM, IKBIP, FUCA2, SLC2A10, MYH9, ASPN, CHI3L2, RRAS, GADD45B, ANXA1, CFI, SERPINA3, ACOT9, ADGRL4, H2BC12L, VMP1, IGFBP4, COL1A1, PDPN, PTX3, H2BC12, COL3A1, SERPING1, BACE2, ANGPT2, JUNB, TRIP6, COL18A1, PDLIM4, H2BC5, MYOF, CD93, MYD88, CD63, AEBP1, TNFRSF1A, LMO2, TNFAIP6, LOXL1, ITGA5, PINLYP, UPP1, NIBAN1, SMIM3, RNASE4, CDH5, TMEM204, LGALS1, GPX8, TOX, SLC38A6, TGFBI, H1-2, ISG20, COL6A2, CLEC5A, CD58, SOX8, GYS1, ACTN1, PCOLCE, MMP9, HEXB, EMILIN1, REXO2, COL1A2, ESM1, FAM20C, FSTL1, WIPI1, IFITM3, EMP3, CHI3L1, ASL, NID2, EFEMP2, COL5A1, VEGFA, ZFP36, NEK6, VAMP5, FKBP9, HEBP2, SP100, COL5A2, CASP7, C1S, TAGLN2, CAVIN1
Column: 41598_2025_92867_MOESM5_ESM.xlsx-Sheet1-Unnamed_10

Genes (182): C1QC, C3, CCL18, EVI2B, CD163, C1QB, FBP1, IL13RA1, LGMN, FCGRT, TLR7, CEBPA, TCIRG1, CEBPB, FUCA1, MPEG1, FGL2, ADAP2, LGALS9, TMEM119, MS4A6A, GRN, GIMAP8, SLA, CTSC, CD300A, ACP5, THEMIS2, RNF149, MYO1F, BLNK, CTSB, PLAAT4, LYN, DRAM2, SIGLEC1, SH3TC1, HMOX1, OLFML3, CTSS, TFEC, MS4A7, HPSE, FERMT3, GIMAP6, HCLS1, FCGR3B, MAN2B1, LY96, WIPF1, SLC7A7, FOLR2, TNFRSF1B, ITGAM, EMB, CD69, IRF8, CFD, APOC1, DENND2D, PYCARD, GPR34, ITGB2, CYFIP1, NPL, SIGLEC8, S100A4, TLR2, CLEC4A, HPGDS, LHFPL2, ST6GAL1, SMCO4, RHBDF2, TBXAS1, TMEM176B, PLBD1, C3AR1, CTSD, GPR160, VSIG4, ADAM28, LY86, TYROBP, SCIN, FCGR2C, CCR1, GPR65, IL18, RCSD1, HAMP, CYBB, LPAR5, CD37, CSF2RA, SYNGR2, TLR3, S100A11, MNDA, NINJ1, CD84, RNASE2, RGS18, CTSZ, C1QA, TNFAIP8, GMFG, DOCK8, GIMAP4, FCER1G, NCF2, FCGR2B, ADORA3, S100A9, COL8A2, SAMSN1, CSF1R, HLX, BCL2A1, LCP2, TYMP, ITGAL, CCL5, SERPINA1, GIMAP7, TNFSF13, MAFB, SELPLG, RNF144B, HAVCR2, NPC2, VAMP8, GPX1, RBM47, MAP3K8, OLR1, SQOR, RAB20, LY75, CREG1, MS4A4A, LAPTM5, SLCO2B1, TSPO, CPVL, MFSD1, TRIM38, SLC15A3, FXYD5, C5AR1, TMEM176A, ADA2, CSF2RB, RNASE6, C1orf162, FLI1, TLR5, IL6R, CYTIP, UCP2, ARPC1B, CXCL16, GZMA, CYBA, TM6SF1, FAM20A, HCK, IGSF6, TREM2, SLC2A5, CSTA, CD14, GIMAP2, ALOX5AP, S100A8, CD53, ARHGAP30, SERPINB1, SYK, LILRA2, TLR1, IL10RA
Column: 41598_2025_92867_MOESM5_ESM.xlsx-Sheet1-Unnamed_12

Genes (31): CALB1, PXDN, PPFIA4, DNM1, RAB3C, STXBP5, SYT1, SYNGR3, SLC17A7, SV2A, SYP, VAMP2, SLC17A6, SNCA, DRD1, PVALB, BDNF, PPFIA2, SYN1, CALB2, NEFH, RAB3A, SHANK3, DLG4, NEFL, SYT4, NES, GRIN1, TP53, SYNJ1, PDYN
Column: 41598_2025_92867_MOESM6_ESM.csv--Supplementary_File5_Module_subnetwork_genes_from_WGCNA

Genes (12): SOX10, OPALIN, CNTN2, PLP1, CNP, MOG, UGT8, MOBP, MAG, ERMN, MBP, MYRF
Column: 41598_2025_92867_MOESM6_ESM.csv--Unnamed_1

Genes (25): TAGLN, PCOLCE, BGN, TGFBI, LAMB1, LUM, ACTA2, COL18A1, COL3A1, VIM, COL5A2, SERPINH1, CD248, MMP9, COL5A1, LOXL1, AEBP1, COL6A2, COL4A2, ITGA5, NID2, COL1A2, COL6A3, COL4A1, COL1A1
Column: 41598_2025_92867_MOESM6_ESM.csv--Unnamed_3

Genes (96): KIF20A, RFC4, MCM3, NCAPG2, PBK, CDC25A, KPNA2, NDC80, MKI67, MAD2L1, CCNB1, KIF18B, RFC3, DLGAP5, ZWILCH, SPC25, CHEK1, NUSAP1, SHCBP1, HMMR, CEP55, CENPN, TYMS, FBXO5, SMC2, BUB1B, TPX2, PRC1, UBE2T, CDCA5, AURKB, CENPE, HJURP, NCAPG, CENPM, KNTC1, CENPU, KIF14, NCAPH, CENPK, CCNB2, UBE2C, CDCA2, CDCA7, RACGAP1, MCM7, NUF2, KIF15, FEN1, CDC45, KIF18A, SMC4, CDC20, DEPDC1B, KIF23, TRIP13, CKAP2L, TTK, E2F7, RAD51AP1, MCM10, CCNA2, AURKA, SPAG5, CDKN3, SACK1D, ATAD2, CKS2, CDC6, HELLS, ECT2, NEK2, EZH2, MND1, DTL, FOXM1, TOP2A, BRCA1, PCLAF, PIMREG, MCM6, CDK1, KIF4A, RRM2, GINS1, KIF2C, MCM2, BUB1, ASPM, MELK, E2F8, ZWINT, PTTG1, KIF11, CENPW, FANCI
Column: 41598_2025_92867_MOESM6_ESM.csv--Unnamed_4

Genes (22): CD53, LAPTM5, TLR1, CLEC4A, CTSS, TLR2, C1QA, CYBB, CCL5, MNDA, NCF2, CD300A, HAVCR2, FCGR2B, CSF1R, ITGAM, IL10RA, HCK, TLR7, CCR1, FCER1G, LCP2
Column: 41598_2025_92867_MOESM6_ESM.csv--Unnamed_5

Genes (18): IFIT1, IFI35, STAT1, HERC5, DDX60, IFIT3, OAS3, OAS2, OAS1, RSAD2, ISG15, EPSTI1, CMPK2, PARP9, IFI6, DTX3L, MX1, PARP14
Column: 41598_2025_92867_MOESM6_ESM.csv--Unnamed_6

Genes (158): SHC3, VIM, MT-ND4, SEPTIN8, ENO1, FABP7, MT-CO3, CAMSAP2, NKAIN4, PTGDS, FTL, B2M, PLP1, LGALS3, ANXA5, CADM2, CHI3L1, RPS27L, PDGFRA, SEC61G, RAP2A, IFITM3, MT-CO1, FTH1, GAPDH, EMP3, ATCAY, IDI1, TM7SF2, ETV1, UGT8, SCD5, S100A6, AMER2, GALNT13, CLU, SMOC1, GAP43, SPP1, OLIG2, TCF12, TUBB, POLR2F, S100A11, CPE, OLIG1, FXYD6, S100A16, MT-ND1, MT3, MAP2, RPS17, SCD, FDPS, CHGB, C11orf96, TMSB4X, SH3BGRL3, AGT, ARL4A, CST3, RTN1, VEGFA, MT2A, TUBB2A, DLL3, MT1E, IGFBP5, PTN, ZBTB20, CD63, CHIC2, SOX8, RPL39, SERPINA3, SLAIN1, KIF3A, MT-ATP6, SOD2, BCAN, CD9, MT-CYB, CLIC1, S100A10, HLA-C, MT-ND3, PPDPF, VCAN, MARCKS, GFAP, ARPP21, SAT1, S100B, RBP1, PHYHIPL, RND2, TMSB10, CD24, MDK, CCSER2, RPL3, GPR17, DNAJB1, ZBTB16, CD99, AP1S2, TTC3, IGFBP2, NDRG2, HOPX, SHD, SOX6, CCT2, MAPT, FABP5, HSP90B1, GRIA2, DNER, GPM6A, EGFR, PGK1, CYP51A1, ANXA2, FGFBP3, TNK2, CSNK1E, MT1X, PKM, TIMP1, NRXN1, TUBB2B, HMGCS1, NAMPT, TUBA1B, LDHA, ALCAM, SERF2, FERMT1, LGALS1, HES6, HLA-A, TNR, ZFP36, MYL6, ZCCHC24, GNG5, TXNIP, PRDX1, PIK3R1, VMP1, GRIA4, AKAP12, TSC22D1, HLA-B, MT-CO2, PPIB, NCAM1, ASIC1
Column: 41598_2025_92867_MOESM8_ESM.xlsx-Glioma_LGGGBM-Supplementary_File7_DEGs_in_glioma_cell_cluster_between_LGG_and_GBM

Genes (79): VIM, SPON2, RPL31, RBP1, CYP1B1, COL6A3, NNMT, C1R, RPS27, FN1, IFITM3, RRAD, HIGD1B, COL6A2, RPL22L1, THY1, RERGL, CXCL8, RPS19, LUM, COLEC12, ACTA2, MUSTN1, COL5A2, TIMP1, TIPARP, SPARC, SERPINH1, P4HB, ATP1A2, COL3A1, MT-ATP6, C1S, RPLP2, COL6A1, TPM4, UACA, PTN, RPL7, TAGLN, RPL41, S100A11, CTHRC1, COL4A2, COL18A1, COL1A1, COL1A2, PCOLCE, BCAN, LGALS1, RPL13A, RAB13, MT2A, ADIRF, ANXA2, SEC61G, PTH1R, RPS17, ITIH5, COL4A1, TESC, CXCL2, TMSB10, RPS18, UBC, RPS15A, MT-ND3, RPL39, CTSC, TSC22D1, TXNIP, CPE, FSTL1, TPM1, RGS5, COL5A1, IGFBP4, OGFRL1, HES6
Column: 41598_2025_92867_MOESM8_ESM.xlsx-pericyte_LGGGBM-Supplementary_File7_DEGs_in_pericyte_cluster_between_LGG_and_GBM

Genes (58): TM4SF1, BST2, MGP, LAMB1, PTGDS, COL4A1, CA4, ACE, HSPA1A, TSC22D1, COL4A2, MT1E, VSIR, PLVAP, HERPUD1, TAMALIN, TIMP1, IFI44L, CCN1, CEBPD, SPARC, RGS5, BSG, TACC1, CAVIN2, MCAM, CALCRL, APLN, SPRY1, GADD45G, HIGD1B, CD93, ANGPT2, IFI27, TM4SF18, SRARP, CA2, ADIRF, AKAP12, ATP1A2, SLC16A1, VWF, COXFA4L2, JUND, SPP1, SLC2A1, CD320, NET1, ESYT2, HSPG2, ADAMTS1, TSC22D3, SLCO1A2, HTRA1, LY6E, MFSD2A, ARRDC2, INSR
Column: 41598_2025_92867_MOESM8_ESM.xlsx-Endo_LGGGBM-Supplementary_File7_DEGs_in_endothelial_cell_cluster_between_LGG_and_GBM

Paper: PMC11950307 (part 2 of 2)
